Paper: PMC11808162
Gene lists read by software from the paper's tables and supplementary files (Rummagene). Names were converted to human gene symbols, whatever the organism studied; row order is not kept.

Column: Table3.xlsx-P_value_dm-SLC7A11; Table3.xlsx-R_value_dm-SLC7A11
Genes (40): ANO6, AR, ATF3, BEX1, CA9, CAV1, CDC25A, CDCA3, CDH1, CDKN2A, CDO1, CP, CPEB1, DDR2, EZH2, FNDC5, FZD7, GDF15, GRIA3, KIF20A, KLF2, LCN2, LIFR, MEF2C, MIOX, MT1G, MUC1, MYCN, NEDD4, NR4A1, PDK4, PRKCA, PROM2, RARRES2, RRM2, SCD, SNCA, TFAP2A, ZEB1, ZFP36
